Paper: PMC9980149
Gene lists read by software from the paper's tables and supplementary files (Rummagene). Names were converted to human gene symbols, whatever the organism studied; row order is not kept.

Column: media-1.xlsx-Sheet1-Supplementary_Table_15_Primers_for_qPCR_analysis_to_confirm_single_gene_knockdown_in_GBM43_cells
Caption: Figs. 1e–f. Following separation, tumor cells in each of the fractions underwent metabolomic analysis (**Supplementary Table 1**)
Genes (5): COMTD1, CTH, NDUFS8, SMPD1, SMS

Column: media-17.xlsx-Supp_Table_12_Bulk_Seq_CTH_KD_I-SUPPLEMENTARY_TABLE_12_Bulk_RNA-seq_results_of_invasive_fractions_from_GBM43_CTH_knockdwn_vs_GBM43_control_cells_invading_3D_hydrogels
Caption: a 48-hour incubation used for invasion assays. All inhibitors and additional cell culture reagents (**Supplementary Table 17**)
Genes (1086): AARSD1, AASDH, ABCA1, ABCC5, ABHD12, ABL1, ACCS, ACP4, ACTN4, ADAMTS10, ADAP2, ADAT2, ADCY1, ADGRF5, ADGRL2, ADRM1, ADTRP, AEN, AGAP2, AJM1, AKAP12, AKR7A2, AKT1S1, ALDH16A1, ALKBH5, ALKBH7, ALYREF, AMOTL2, AMT, AMY2B, ANGPTL7, ANKFY1, ANKRD10, ANKRD23, ANKRD36, ANKRD36C, ANKRD9, ANPEP, ANTKMT, ANXA11, AOX1, AP5B1, APBA3, APCDD1L, APLN, APRT, AQR, ARC, ARGLU1, ARHGEF40, ARL2, ARL2BP, ARMH4, ARNT2, ARPC4, ASF1B, ASL, ATAD2B, ATG101, ATG2B, ATM, ATOH8, ATOX1, ATP1B1, ATP2A1, ATP5F1E, ATP5MF, ATP6V0B, ATP6V1C2, ATR, ATXN7L3, AUP1, B3GALT6, B4GALNT1, B4GALT2, B4GAT1, BACE1, BAD, BAIAP2, BATF3, BCAM, BCAR3, BCAT1, BCL2, BCL2A1, BCL2L1, BCL2L12, BCLAF3, BIRC6, BKGD, BLOC1S1, BLTP1, BMP4, BOK, BOP1, BRWD1, BST1, BTAF1, C11orf24, C12orf57, C1QTNF2, C1orf122, C3orf18, C7orf57, CACFD1, CACHD1, CACNB2, CADPS2, CALHM1, CALM3, CAMK1, CASD1, CATSPER2, CATSPERH, CAVIN1, CAVIN2, CCDC107, CCDC110, CCDC14, CCDC142, CCDC144A, CCDC17, CCDC191, CCDC28B, CCDC3, CCDC34, CCDC57, CCDC85B, CCDC9, CCDC97, CCND3, CCNL1, CCNL2, CD151, CD163L1, CD276, CD320, CD53, CD63, CD99L2, CDC16, CDC34, CDC42EP1, CDC42EP4, CDCA4, CDCA5, CDCA7, CDH1, CDK16, CDK2AP2, CDK5RAP3, CDKN2D, CDR2L, CEACAM19, CELF3, CENATAC, CEND1, CENPB, CENPO, CENPX, CEP290, CEP95, CERK, CFAP100, CFAP410, CFAP44, CFAP65, CFAP69, CGB8, CHAC1, CHCHD2, CHLSN, CHST1, CHST11, CHST2, CHTF8, CIB1, CIB2, CLDN20, CLIC1, CLK4, CLTB, CLTCL1, CLTRN, CLU, CNKSR1, CNN2, CNN3, CNP, COL13A1, COL4A6, COMMD1, COMMD10, COMMD4, CORO1B, COX5A, CREB3, CREBZF, CRELD2, CRIM1, CRIP2, CSAD, CSAG2, CSGALNACT2, CSNK1G2, CTBP1, CTDSP1, CTXN1, CXCR4, CYB5A, CYC1, CYP2E1, CYREN, DAB2IP, DAG1, DAPK3, DCXR, DDRGK1, DDX17, DDX39B, DDX60L, DEF8, DENND2A, DENND4C, DGCR2, DGCR6L, DGKE, DGKZ, DICER1, DLC1, DLG3, DLX5, DMTF1, DNAH1, DNAH17, DNAJB2, DNASE1L1, DNHD1, DNM1L, DNPH1, DOHH, DPF1, DPM3, DPP7, DPY19L3, DRAP1, DRC2, DRD4, DTX4, DTYMK, DUSP1, DUSP4, DUT, DVL1, DYNC2I2, DYSF, EBP, ECHDC2, ECT2L, EEF1AKMT4, EFCAB13, EFHC1, EFHD2, EFNB2, EFS, EHD1, EIF3C, EIF3CL, EIF4A1, EIF5A, ELANE, ELFN1, ELK4, ELOB, EMC6, EMC9, EML4, EMP3, ENKUR, ENOSF1, ENSA, ENTPD4, EPHA2, EPHA3, EPHB2, EPHX1, EPOP, ERBB4, ERFE, ERMARD, ERVK3-1, ESRP2, ESRRA, EVA1B, EVI5L, EZH1, F8A3, FABP4, FADD, FADS2, FAM156B, FAM171A2, FAM174A, FAM174C, FAM216B, FAM222A, FAM227A, FAU, FBXO15, FBXW10, FBXW5, FGF14, FHAD1, FIBP, FIS1, FKBP8, FKRP, FKTN, FLOT1, FLOT2, FNBP4, FOSL1, FOSL2, FOXC1, FOXF2, FOXG1, FOXK2, FPR3, FRG2, FRMPD4, FSD1, FSTL3, FURIN, FXN, FXYD5, FZD1, FZD8, G0S2, GAA, GADD45B, GADD45GIP1, GALR2, GAPVD1, GAS2L1, GCSAML, GDAP1L1, GDAP2, GDF15, GDPD5, GET3, GFER, GFI1, GFUS, GIPC1, GMPPB, GNA11, GNB2, GOLGA8A, GOLGA8B, GPANK1, GPATCH2L, GPC1, GPR108, GPR135, GPR137, GPR68, GPSM1, GPX1, GREB1, GRIN3A, GRIP2, GSTP1, GUK1, GVQW3, H1-0, H2AX, H2BC18, HCRTR2, HDGFL2, HEATR5B, HEBP2, HECW2, HEPH, HES4, HINT1, HLA-C, HLTF, HMBOX1, HMGA2, HNRNPA0, HNRNPUL1, HOMER3, HOXC6, HROB, HS3ST3B1, HS6ST1, HSPA6, HYAL3, IARS1, ICMT, ID1, ID3, IDO1, IER5L, IFFO2, IFIH1, IFT70A, IFT70B, IGFBP6, IGFN1, IL11RA, IL17RC, IL4R, INF2, INHBE, INMT, IP6K1, IQCJ, IRAK1, IRF2BP1, IRF2BPL, IRS1, IRX3, ISX, ITGA2B, ITGA3, ITPK1, ITPR1, IZUMO4, JMJD7, JUN, JUND, KANK2, KANK3, KANSL1L, KANTR, KAZALD1, KCNAB2, KCNK7, KCTD1, KCTD2, KIF1C, KIF7, KIRREL2, KLC2, KLF12, KLF2, KLHDC1, KLHL31, KLLN, KPNA5, KRT80, KRTCAP2, KXD1, LAMB3, LDLR, LENG8, LENG9, LGALS1, LIN37, LLGL1, LMF2, LMNA, LMNB2, LOC102724560, LOC122539214, LOXL1, LPCAT1, LPCAT2, LRATD1, LRP10, LRP3, LRRC37A2, LRRC37A3, LRRC39, LSM2, LSM4, LUC7L3, LYPLA2, LYSMD2, LYST, MAD1L1, MAD2L2, MAEL, MAF1, MAFB, MAFF, MAGEA2B, MAGEC2, MANEAL, MANSC4, MAP10, MAP2K2, MAP3K3, MAP7D1, MAPK10, MAPK8IP3, MARCHF1, MARVELD1, MBD3, MBTD1, MDM4, MDN1, MED23, MEGF11, MEOX1, MEPCE, MESP1, METRN, MEX3D, MFAP2, MFHAS1, MFSD12, MGAT2, MICA, MIDN, MKLN1, MKNK2, MLLT10, MLST8, MMP11, MMP13, MMP14, MMP15, MMP3, MOB1B, MORN2, MPDU1, MPG, MRAP, MRPL34, MRPL37, MRPL54, MRPL57, MRPS11, MRPS28, MSH5, MSX1, MTCH1, MTCL1, MTERF2, MXD3, MYDGF, MYH7B, MYL6, MYL9, MYO15B, MYO1E, MYO1H, MYO7A, MYRIP, MYSM1, MZF1, MZT2A, N4BP2L2, NAA38, NAALAD2, NACAD, NACC1, NACC2, NBPF11, NBPF12, NBPF15, NBPF19, NBPF8, NBPF9, NCAM1, NCAPH2, NCLN, NCS1, NDNF, NDUFA3, NDUFB7, NECTIN1, NELFB, NEU1, NF2, NFAT5, NFE2L1, NFKBIB, NFKBIL1, NFKBIZ, NFRKB, NGF, NHERF1, NISCH, NKTR, NOG, NOSIP, NOTUM, NPAT, NPIPA1, NPIPA2, NPIPB12, NPIPB13, NPIPB5, NPPA, NPTXR, NQO1, NR2F1, NR2F6, NRGN, NRK, NSMCE2, NTAQ1, NTHL1, NUDT1, NUDT11, NUDT18, NUDT22, NUDT6, NUDT8, NUP210L, NUPR1, NXF1, NXPH2, OAZ2, OBSL1, OGT, ORAI2, OSR2, P3H4, P4HB, PABPC1L, PALS2, PAN2, PAPPA2, PARP14, PAXBP1, PBXIP1, PCDH9, PDE10A, PDGFB, PDLIM2, PDRG1, PDXP, PEDS1, PEX1, PFDN5, PGAP3, PGF, PHETA1, PHLDA3, PHPT1, PIGC, PIGR, PIK3C2A, PILRB, PIM3, PIN1, PIN4, PINK1, PIP5K1C, PITPNM1, PKLR, PKN1, PLAGL1, PLAT, PLAU, PLBD1, PLCG2, PLCL1, PLEKHF1, PLEKHO1, PLEKHO2, PLXNA2, PLXNA3, PLXNA4, PMF1-BGLAP, PMVK, PNISR, PNPLA4, PNPLA6, POC1A, POFUT3, POLD2, POLE4, POLG2, POLI, POLR2J, POLR3GL, POP7, POU3F1, PPCDC, PPIB, PPM1F, PPP1R12C, PPP1R18, PPP1R26, PPP1R35, PPP1R9B, PPP2R1B, PPP6R1, PQBP1, PRCD, PRDM15, PRDX5, PREB, PRKAA2, PRKACA, PROM1, PRPF39, PRRT2, PSENEN, PSMA7, PSMB6, PSMC3, PSMD3, PTBP2, PTCD2, PTGR2, PTMA, PTMS, PTPA, PTPRN2, PUM3, PVR, PWP2, PYCR1, QSOX1, R3HCC1, RAB5C, RABGGTB, RAC3, RAD17, RAET1G, RALY, RANBP1, RANGAP1, RAP2B, RAPGEFL1, RARRES1, RBM26, RBM42, RBM6, RBMX2, RBPMS2, RECQL4, RFX8, RFXANK, RGS14, RGS17, RGS4, RHBDL3, RHOB, RHOC, RIC8A, RICTOR, RIOK1, RNF152, RNF167, RNF213, RNF26, RNPC3, RNPEPL1, ROGDI, RPAIN, RPH3AL, RPL13A, RPL17, RPL18A, RPL27, RPL30, RPL35, RPL36A, RPL8, RPL9, RPP25L, RPS11, RPS12, RPS15A, RPS19BP1, RPS2, RPS21, RPS23, RPS27, RPS29, RPS6KA4, RPS6KB2, RPS9, RPUSD1, RRM2, RSRP1, RTL6, RTP4, RUFY3, RXRA, S100A13, S100A2, S100A4, S100A6, S100PBP, S1PR4, SAC3D1, SACS, SAMD1, SAMD3, SAP30, SAPCD2, SCARA3, SCART1, SCUBE3, SDC1, SDC3, SDF2L1, SDF4, SEC31B, SEC61A2, SEC61B, SELENOS, SELENOW, SEMA6B, SEMA7A, SEPTIN9, SERINC2, SERTAD1, SESN2, SFTPB, SFTPD, SGTA, SH3GL1, SH3RF2, SH3YL1, SHB, SHISAL2A, SHPRH, SIGLEC15, SIGMAR1, SIPA1, SIVA1, SLC10A3, SLC13A4, SLC15A1, SLC15A2, SLC16A14, SLC18B1, SLC22A5, SLC25A10, SLC25A39, SLC25A40, SLC27A4, SLC37A4, SLC38A12, SLC39A7, SLC3A2, SLC4A2, SLC66A2, SLITRK2, SLITRK5, SMAD7, SMARCE1, SMIM11, SMN1, SMOC1, SMOX, SMPD1, SNAPC2, SNPH, SNRPG, SNX11, SNX21, SNX33, SNX8, SOCS3, SPANXA2, SPC24, SPC25, SPECC1L, SPG7, SPHK1, SPP1, SPRY4, SPRYD3, SREK1, SRF, SRR, SRRM2, SRSF11, SRSF5, SSNA1, ST3GAL4, ST3GAL6, STARD9, STC2, STK11, STK32B, STK36, STOML1, STRADA, STUB1, SUMO2, SUPT20H, SURF4, SWT1, SYNGR1, SYNJ1, SYT11, SZRD1, SZT2, TAC4, TADA2B, TADA3, TAF1, TAF1D, TAGLN, TAS2R30, TBC1D10B, TBC1D32, TBCB, TBCE, TCEAL3, TCERG1, TCF19, TCF3, TDO2, TECR, TEDC1, TEDC2, TEX19, TEX52, TFPT, THAP7, THEM6, TIGD1, TIGD5, TIMM13, TIMM17B, TIMM8B, TLE5, TLNRD1, TM4SF1, TMED3, TMED9, TMEM106C, TMEM108, TMEM117, TMEM147, TMEM160, TMEM184B, TMEM25, TMEM250, TMEM256, TMTC4, TMUB1, TMX4, TNC, TNNT1, TNS1, TOMM40, TOMM5, TOR2A, TOR4A, TP53I13, TPGS1, TPP2, TPPP, TPTE, TRAPPC11, TRDMT1, TRIM26, TRIM29, TRIML2, TRIOBP, TRIR, TRMT11, TRMT13, TRPM2, TRPV3, TSPAN17, TSPAN4, TSR3, TSSC4, TTC14, TTC3, TTLL3, TTN, TTYH3, TUBA1A, TUBA1B, TUBA8, TUBB2A, TUBB4A, TUBB6, TUBE1, TUBG1, TUSC1, TUT4, TUT7, TWF2, TWIST1, TXLNB, TYMS, TYRO3, U2AF1, UBE2M, UBE2S, UBL4A, UBN2, UBR4, UBXN6, UHRF2, UNC5C, UPP1, UQCRB, UQCRC1, UROD, USP45, USP5, USPL1, UVSSA, VASH1, VASP, VNN1, VOPP1, VPS13A, VWA8, WBP1L, WDPCP, WDR13, WDR19, WDR27, WDR35, WDR90, WNT4, WTIP, XBP1, XPO4, XYLT1, YIF1B, YIPF2, YJU2, YTHDC2, ZBED1, ZBTB22, ZBTB37, ZBTB42, ZBTB7A, ZBTB7B, ZC3H12B, ZCCHC24, ZDHHC5, ZFAND2B, ZFC3H1, ZFTA, ZFYVE16, ZKSCAN8, ZMAT1, ZMYM1, ZNF154, ZNF195, ZNF224, ZNF285, ZNF319, ZNF334, ZNF33A, ZNF345, ZNF358, ZNF397, ZNF414, ZNF487, ZNF493, ZNF511, ZNF525, ZNF529, ZNF546, ZNF550, ZNF583, ZNF585B, ZNF615, ZNF672, ZNF677, ZNF699, ZNF721, ZNF768, ZNF775, ZNF787, ZNF8, ZNF814, ZNF83, ZNF84, ZNF865, ZNF875, ZNF891, ZNG1F, ZRANB2, ZWINT

Column: media-17.xlsx-Supp_Table_12_Bulk_Seq_CTH_KD_I-Unnamed_12
Caption: a 48-hour incubation used for invasion assays. All inhibitors and additional cell culture reagents (**Supplementary Table 17**)
Genes (1082): AARSD1, AASDH, ABCA1, ABCC5, ABHD12, ABL1, ACCS, ACP4, ACTN4, ADAMTS10, ADAP2, ADAT2, ADCY1, ADGRF5, ADGRL2, ADRM1, ADTRP, AEN, AGAP2, AJM1, AKAP12, AKR7A2, AKT1S1, ALDH16A1, ALKBH5, ALKBH7, ALYREF, AMOTL2, AMT, AMY2B, ANGPTL7, ANKFY1, ANKRD10, ANKRD23, ANKRD36, ANKRD36C, ANKRD9, ANPEP, ANTKMT, ANXA11, AOX1, AP5B1, APBA3, APCDD1L, APLN, APRT, AQR, ARC, ARGLU1, ARHGEF40, ARL2, ARL2BP, ARMH4, ARNT2, ARPC4, ASF1B, ASL, ATAD2B, ATG101, ATG2B, ATM, ATOH8, ATOX1, ATP1B1, ATP2A1, ATP5F1E, ATP5MF, ATP6V0B, ATP6V1C2, ATR, ATXN7L3, AUP1, B3GALT6, B4GALNT1, B4GALT2, B4GAT1, BACE1, BAD, BAIAP2, BATF3, BCAM, BCAR3, BCAT1, BCL2, BCL2A1, BCL2L1, BCL2L12, BCLAF3, BIRC6, BKGD, BLOC1S1, BLTP1, BMP4, BOK, BOP1, BRWD1, BST1, BTAF1, C11orf24, C12orf57, C1QTNF2, C1orf122, C3orf18, C7orf57, CACFD1, CACHD1, CACNB2, CADPS2, CALHM1, CALM3, CAMK1, CASD1, CATSPER2, CATSPERH, CAVIN1, CAVIN2, CCDC107, CCDC110, CCDC14, CCDC142, CCDC144A, CCDC17, CCDC191, CCDC28B, CCDC3, CCDC34, CCDC57, CCDC85B, CCDC9, CCDC97, CCND3, CCNL1, CCNL2, CD151, CD163L1, CD276, CD320, CD53, CD63, CD99L2, CDC16, CDC34, CDC42EP1, CDC42EP4, CDCA4, CDCA5, CDCA7, CDH1, CDK16, CDK2AP2, CDK5RAP3, CDKN2D, CDR2L, CEACAM19, CELF3, CENATAC, CEND1, CENPB, CENPO, CENPX, CEP290, CEP95, CERK, CFAP100, CFAP410, CFAP44, CFAP65, CFAP69, CGB8, CHAC1, CHCHD2, CHLSN, CHST1, CHST11, CHST2, CHTF8, CIB1, CIB2, CLDN20, CLIC1, CLK4, CLTB, CLTCL1, CLTRN, CLU, CNKSR1, CNN2, CNN3, CNP, COL13A1, COL4A6, COMMD1, COMMD10, COMMD4, CORO1B, COX5A, CREB3, CREBZF, CRELD2, CRIM1, CRIP2, CSAD, CSAG2, CSGALNACT2, CSNK1G2, CTBP1, CTDSP1, CTXN1, CXCR4, CYB5A, CYC1, CYP2E1, CYREN, DAB2IP, DAG1, DAPK3, DCXR, DDRGK1, DDX17, DDX39B, DDX60L, DEF8, DENND2A, DENND4C, DGCR2, DGCR6L, DGKE, DGKZ, DICER1, DLC1, DLG3, DLX5, DMTF1, DNAH1, DNAH17, DNAJB2, DNASE1L1, DNHD1, DNM1L, DNPH1, DOHH, DPF1, DPM3, DPP7, DPY19L3, DRAP1, DRC2, DRD4, DTX4, DTYMK, DUSP1, DUSP4, DUT, DVL1, DYNC2I2, DYSF, EBP, ECHDC2, ECT2L, EEF1AKMT4, EFCAB13, EFHC1, EFHD2, EFNB2, EFS, EHD1, EIF3C, EIF3CL, EIF4A1, EIF5A, ELANE, ELFN1, ELK4, ELOB, EMC6, EMC9, EML4, EMP3, ENKUR, ENOSF1, ENSA, ENTPD4, EPHA2, EPHA3, EPHB2, EPHX1, EPOP, ERBB4, ERFE, ERMARD, ERVK3-1, ESRP2, ESRRA, EVA1B, EVI5L, EZH1, F8A3, FABP4, FADD, FADS2, FAM156B, FAM171A2, FAM174A, FAM174C, FAM216B, FAM222A, FAM227A, FAU, FBXO15, FBXW10, FBXW5, FGF14, FHAD1, FIBP, FIS1, FKBP8, FKRP, FKTN, FLOT1, FLOT2, FNBP4, FOSL1, FOSL2, FOXC1, FOXF2, FOXG1, FOXK2, FPR3, FRG2, FRMPD4, FSD1, FSTL3, FURIN, FXN, FXYD5, FZD1, FZD8, G0S2, GAA, GADD45B, GADD45GIP1, GALR2, GAPVD1, GAS2L1, GCSAML, GDAP1L1, GDAP2, GDF15, GDPD5, GET3, GFER, GFI1, GFUS, GIPC1, GMPPB, GNA11, GNB2, GOLGA8A, GOLGA8B, GPANK1, GPATCH2L, GPC1, GPR108, GPR135, GPR137, GPR68, GPSM1, GPX1, GREB1, GRIN3A, GRIP2, GSTP1, GUK1, GVQW3, H1-0, H2AX, H2BC18, HCRTR2, HDGFL2, HEATR5B, HEBP2, HECW2, HEPH, HES4, HINT1, HLA-C, HLTF, HMBOX1, HMGA2, HNRNPA0, HNRNPUL1, HOMER3, HOXC6, HROB, HS3ST3B1, HS6ST1, HSPA6, HYAL3, IARS1, ICMT, ID1, ID3, IDO1, IER5L, IFFO2, IFIH1, IFT70A, IGFBP6, IGFN1, IL11RA, IL17RC, IL4R, INF2, INHBE, INMT, IP6K1, IQCJ, IRAK1, IRF2BP1, IRF2BPL, IRS1, IRX3, ISX, ITGA2B, ITGA3, ITPK1, ITPR1, IZUMO4, JMJD7, JUN, JUND, KANK2, KANK3, KANSL1L, KANTR, KAZALD1, KCNAB2, KCNK7, KCTD1, KCTD2, KIF1C, KIF7, KIRREL2, KLC2, KLF12, KLF2, KLHDC1, KLHL31, KLLN, KPNA5, KRT80, KRTCAP2, KXD1, LAMB3, LDLR, LENG8, LENG9, LGALS1, LIN37, LLGL1, LMF2, LMNA, LMNB2, LOXL1, LPCAT1, LPCAT2, LRATD1, LRP10, LRP3, LRRC37A2, LRRC37A3, LRRC39, LSM2, LSM4, LUC7L3, LYPLA2, LYSMD2, LYST, MAD1L1, MAD2L2, MAEL, MAF1, MAFB, MAFF, MAGEA2B, MAGEC2, MANEAL, MANSC4, MAP10, MAP2K2, MAP3K3, MAP7D1, MAPK10, MAPK8IP3, MARVELD1, MBD3, MBTD1, MDM4, MDN1, MED23, MEGF11, MEOX1, MEPCE, MESP1, METRN, MEX3D, MFAP2, MFHAS1, MFSD12, MGAT2, MICA, MIDN, MKLN1, MKNK2, MLLT10, MLST8, MMP11, MMP13, MMP14, MMP15, MMP3, MOB1B, MORN2, MPDU1, MPG, MRAP, MRPL34, MRPL37, MRPL54, MRPL57, MRPS11, MRPS28, MSH5, MSX1, MTCH1, MTCL1, MTERF2, MXD3, MYDGF, MYH7B, MYL6, MYL9, MYO15B, MYO1E, MYO1H, MYO7A, MYRIP, MYSM1, MZF1, MZT2A, N4BP2L2, NAA38, NAALAD2, NACAD, NACC1, NACC2, NBPF11, NBPF12, NBPF15, NBPF19, NBPF8, NBPF9, NCAM1, NCAPH2, NCLN, NCS1, NDNF, NDUFA3, NDUFB7, NECTIN1, NELFB, NEU1, NF2, NFAT5, NFE2L1, NFKBIB, NFKBIL1, NFKBIZ, NFRKB, NGF, NHERF1, NISCH, NKTR, NOG, NOSIP, NOTUM, NPAT, NPIPA1, NPIPA2, NPIPB12, NPIPB13, NPIPB5, NPPA, NPTXR, NQO1, NR2F1, NR2F6, NRGN, NRK, NSMCE2, NTAQ1, NTHL1, NUDT1, NUDT11, NUDT18, NUDT22, NUDT6, NUDT8, NUP210L, NUPR1, NXF1, NXPH2, OAZ2, OBSL1, OGT, ORAI2, OSR2, P3H4, P4HB, PABPC1L, PAN2, PAPPA2, PARP14, PAXBP1, PBXIP1, PCDH9, PDE10A, PDGFB, PDLIM2, PDRG1, PDXP, PEDS1, PEX1, PFDN5, PGAP3, PGF, PHETA1, PHLDA3, PHPT1, PIGC, PIGR, PIK3C2A, PILRB, PIM3, PIN1, PIN4, PINK1, PIP5K1C, PITPNM1, PKLR, PKN1, PLAGL1, PLAT, PLAU, PLBD1, PLCG2, PLCL1, PLEKHF1, PLEKHO1, PLEKHO2, PLXNA2, PLXNA3, PLXNA4, PMF1-BGLAP, PMVK, PNISR, PNPLA4, PNPLA6, POC1A, POFUT3, POLD2, POLE4, POLG2, POLI, POLR2J, POLR2J3, POLR3GL, POP7, POU3F1, PPCDC, PPIB, PPM1F, PPP1R12C, PPP1R18, PPP1R26, PPP1R35, PPP1R9B, PPP2R1B, PPP6R1, PQBP1, PRCD, PRDM15, PRDX5, PREB, PRKAA2, PRKACA, PROM1, PRPF39, PRRT2, PSENEN, PSMA7, PSMB6, PSMC3, PSMD3, PTBP2, PTCD2, PTGR2, PTMA, PTMS, PTPA, PTPRN2, PUM3, PVR, PWP2, PYCR1, QSOX1, R3HCC1, RAB5C, RABGGTB, RAC3, RAD17, RAET1G, RALY, RANBP1, RANGAP1, RAP2B, RAPGEFL1, RARRES1, RBM26, RBM42, RBM6, RBMX2, RBPMS2, RECQL4, RFX8, RFXANK, RGS14, RGS17, RGS4, RHBDL3, RHOB, RHOC, RIC8A, RICTOR, RIOK1, RNF152, RNF167, RNF213, RNF26, RNPC3, RNPEPL1, ROGDI, RPAIN, RPH3AL, RPL13A, RPL17, RPL18A, RPL27, RPL30, RPL35, RPL36A, RPL8, RPL9, RPP25L, RPS11, RPS12, RPS15A, RPS19BP1, RPS2, RPS21, RPS23, RPS27, RPS29, RPS6KA4, RPS6KB2, RPS9, RPUSD1, RRM2, RSRP1, RTL6, RTP4, RUFY3, RXRA, S100A13, S100A2, S100A4, S100A6, S100PBP, S1PR4, SAC3D1, SACS, SAMD1, SAMD3, SAP30, SAPCD2, SCARA3, SCART1, SCUBE3, SDC1, SDC3, SDF2L1, SDF4, SEC31B, SEC61A2, SEC61B, SELENOS, SELENOW, SEMA6B, SEMA7A, SERINC2, SERTAD1, SESN2, SFTPB, SFTPD, SGTA, SH3GL1, SH3RF2, SH3YL1, SHB, SHISAL2A, SHPRH, SIGLEC15, SIGMAR1, SIPA1, SIVA1, SLC10A3, SLC13A4, SLC15A1, SLC15A2, SLC16A14, SLC18B1, SLC22A5, SLC25A10, SLC25A39, SLC25A40, SLC27A4, SLC37A4, SLC38A12, SLC39A7, SLC3A2, SLC4A2, SLC66A2, SLITRK2, SLITRK5, SMAD7, SMARCE1, SMIM11, SMN1, SMOC1, SMOX, SMPD1, SNAPC2, SNPH, SNRPG, SNX11, SNX21, SNX33, SNX8, SOCS3, SPANXA2, SPC24, SPC25, SPECC1L, SPG7, SPHK1, SPP1, SPRY4, SPRYD3, SREK1, SRF, SRR, SRRM2, SRSF11, SRSF5, SSNA1, ST3GAL4, ST3GAL6, STARD9, STC2, STK11, STK32B, STK36, STOML1, STRADA, STUB1, SUMO2, SUPT20H, SURF4, SWT1, SYNGR1, SYNJ1, SYT11, SZRD1, SZT2, TAC4, TADA2B, TADA3, TAF1, TAF1D, TAGLN, TAS2R30, TBC1D10B, TBC1D32, TBCB, TBCE, TCEAL3, TCERG1, TCF19, TCF3, TDO2, TECR, TEDC1, TEDC2, TEX19, TEX52, TFPT, THAP7, THEM6, TIGD1, TIGD5, TIMM13, TIMM17B, TIMM8B, TLE5, TLNRD1, TM4SF1, TMED3, TMED9, TMEM106C, TMEM108, TMEM117, TMEM147, TMEM160, TMEM184B, TMEM25, TMEM250, TMEM256, TMTC4, TMUB1, TMX4, TNC, TNNT1, TNS1, TOMM40, TOMM5, TOR2A, TOR4A, TP53I13, TPGS1, TPP2, TPPP, TPTE, TRAPPC11, TRDMT1, TRIM26, TRIM29, TRIML2, TRIOBP, TRIR, TRMT11, TRMT13, TRPM2, TRPV3, TSPAN17, TSPAN4, TSR3, TSSC4, TTC14, TTC3, TTLL3, TTN, TTYH3, TUBA1A, TUBA1B, TUBA8, TUBB2A, TUBB4A, TUBB6, TUBE1, TUBG1, TUSC1, TUT4, TUT7, TWF2, TWIST1, TXLNB, TYMS, TYRO3, U2AF1, UBE2M, UBE2S, UBL4A, UBN2, UBR4, UBXN6, UHRF2, UNC5C, UPP1, UQCRB, UQCRC1, UROD, USP45, USP5, USPL1, UVSSA, VASH1, VASP, VNN1, VOPP1, VPS13A, VWA8, WBP1L, WDPCP, WDR13, WDR19, WDR27, WDR35, WDR90, WNT4, WTIP, XBP1, XPO4, XYLT1, YIF1B, YIPF2, YJU2, YTHDC2, ZBED1, ZBTB22, ZBTB37, ZBTB42, ZBTB7A, ZBTB7B, ZC3H12B, ZCCHC24, ZDHHC5, ZFAND2B, ZFC3H1, ZFTA, ZFYVE16, ZKSCAN8, ZMAT1, ZMYM1, ZNF117, ZNF154, ZNF195, ZNF224, ZNF285, ZNF319, ZNF334, ZNF33A, ZNF345, ZNF358, ZNF397, ZNF414, ZNF487, ZNF493, ZNF511, ZNF525, ZNF529, ZNF546, ZNF550, ZNF583, ZNF585B, ZNF615, ZNF672, ZNF677, ZNF699, ZNF721, ZNF768, ZNF775, ZNF787, ZNF8, ZNF814, ZNF83, ZNF84, ZNF865, ZNF875, ZNF891, ZNG1F, ZRANB2, ZWINT
